Paper: PMC12021411
Gene lists read by software from the paper's tables and supplementary files (Rummagene). Names were converted to human gene symbols, whatever the organism studied; row order is not kept.

Column: elife-101075-fig4-data1.xlsx-GTSE1_Hallmark_phospho-Unnamed_1; elife-101075-fig4-figsupp1-data1.xlsx-GTSE1_Hallmark_protein-Unnamed_1
Genes (9): PCNA CDH2 NF2 JUN MMP1 ETS1 MCM2 MKI67 VIM
